Paper: PMC3520916
Source: Rummagene, which extracts columns of genes from supplementary tables. Genes are given as human symbols even where the study used another organism, and not in the table's order.

Column: pone.0051758.s001.doc-0-Gene_name
Caption: **Table S1**  Selected genes of the TGF-β pathway for this study.(DOC)  Click here for additional data file
Genes (37): SMAD6 TGFBR2 SMAD3 INHBC BMP15 EGF BMP7 ACVR1B TGFB2 SERPINE1 SMAD7 PITX2 SMAD1 SMAD5 MAPK3 TGFB1 ACVR1 ZFYVE9 VEGFC INHA VEGFA INHBB SMAD2 BMP3 MAP2K1 TGFB3 APC VEGFB BMP1 INHBA SMAD4 BCL2 BMP2 EGFR TGFBR1 BMP4 BAX
